Source: Rummagene, which extracts columns of genes from supplementary tables. Genes are given as human symbols even where the study used another organism, and not in the table's order.

Genes (11): CCND1, CCNE2, CDC14B, CDK4, CDK6, DBF4, E2F2, GAPDH, MCM6, SKP2, WEE1
Column: 12885_2021_8344_MOESM1_ESM.xlsx-qPCR_Primers-Gene
Caption: Sciences Cell Bank (Shanghai, China). All of the cells were routinely maintained in a **1**  Additional file 1: Table S1

Paper: PMC8262023
